Paper: PMC13796404
Source: Rummagene, which extracts columns of genes from supplementary tables. Genes are given as human symbols even where the study used another organism, and not in the table's order.

Column: DataSheet3.xlsx-high_confidence_0_7-node_name
Genes (26): ALB, GSTM1, PNP, CDK2, EGFR, DPP4, STAT1, PLAU, NOS2, REN, CYP2C9, PPARG, GSK3B, MMP9, CDK6, CTSK, MMP3, PTGS2, IL2, ESR1, MAPK14, GSTP1, KDR, SHBG, LGALS3, MUC1

Column: DataSheet3.xlsx-medium_confidence_0_4-node_name; DataSheet3.xlsx-low_confidence_0_15-node_name
Genes (33): MUC1, CDK6, KDR, PNP, CYP27B1, RAC1, PTGS2, CYP2C9, PPARG, MMP9, DPP4, GSK3B, ALB, CTSK, IL2, PDE4D, PLAU, GSTM1, MMP3, EGFR, GSTP1, ADRB2, TYMS, REN, PDE4B, STAT1, ESR1, LGALS3, NOS2, LTA4H, SHBG, MAPK14, CDK2

Column: DataSheet1.xlsx-1_DisGeNET-Gene_symbol
Genes (82): NFKBIA, NAT2, IL6, NOS2, IL17A, PSMB9, SLC12A8, TAP2, IL1B, CARM1, HCAR2, SERPINB8, RUNX3, CTLA4, MBL2, PTTG1, PCNA, LCE3B, CSMD1, TRAF3IP2, FBXL19, TNFAIP3, CARD14, CRY2, IL10, CD40, C2, GJB2, STAT4, TP53, COMT, VNN1, STAT3, CRP, TYK2, RNF114, PPARG, IL12B, APOE, CFB, PTPN22, TNF, TAGAP, CADM2, BANK1, TGFA, ZC3H12C, TNIP1, ZNF816, CYP1A1, IL13, IL4, ADRB2, IFIH1, REN, HLA-DQA1, VEGFA, IL17RA, SOD2, HLA-DQB1, AP1S3, CAST, IL23A, MKI67, LTA, ERAP1, TAP1, IL23R, CYP2S1, IL20, CX3CR1, CAT, IFNLR1, AGER, VDR, CP, RIGI, REL, IL36RN, CSF2, ALB, ICAM1

Column: DataSheet1.xlsx-2_GeneCards-Gene_symbol
Genes (576): SAA1, RARA, CAST, CDK2, BACH2, CD86, IL12B, HLA-E, KIR2DS2, SLC2A2, RUNX3, SLC12A8, EMSY, IRF2, SIRT6, HLA-DQB1, LCE3D, LCE2B, TGFB1, PSMB9, ATG16L1, PTH, HMOX1, DSG1, BDNF, IL17A, CRB2, NAMPT, ERAP1, CDK4, SLURP2, CCL17, CXCL10, TNFRSF25, ACKR2, PDE4D, MALT1, CXCL2, FASLG, PIK3CD, TP53, MTHFR, MEFV, IL22RA1, ANXA6, FZD6, CCL4L2, WNT5A, RAB27A, SMAD3, HLA-G, RNF39, SPINK5, JAK2, TRIM13, NGF, LPIN2, JUNB, CD84, HLA-DRB1, IL20RA, KDR, LCE3C, CYP2C9, ADAMTSL5, MMP3, RXRB, RIPK1, ABCG2, TMPRSS15, CXCL8, CRP, FTO, ACE, MCOLN1, MYC, RNASE7, LTB4R, RAC1, KCNH7, TNIP1, PI3, RNF114, ALOX5AP, TGM1, DPP4, TNFRSF1B, LCN2, ITLN1, IL1B, GBP6, GTF3C4, CCND1, FOXP3, JAK1, MUC1, CYP1B1, STAT4, ERAP2, CHUK, CLCN6, CAV1, AP1G2, IL20, SPATA2, ZMIZ1, ATIC, PRL, AREG, PTPN22, NCF2, NOS3, POU5F1, DLD, SPRR4, FLG, CD14, NPSR1, CLDN3, ANXA2, WRN, CASP14, SLC22A5, SMAD7, SERPINB4, KLRC1, TNFAIP3, CTLA4, REG3A, SLC9A8, ADORA3, HLA-DQA1, KLRD1, IL2RA, NAT9, FLI1, IL25, TP63, IGF1R, IL19, TSBP1, CREB1, RAG2, IL36G, LGALS1, MIF, IFNA2, KRT5, COG6, S100A12, IRF5, KIR2DS1, MUC16, C2, XPO5, ITGAL, ABCA4, IDO1, PPARG, AP1S3, PDE4B, TAP2, ICAM3, CYP2C19, LRBA, PTTG1, YAP1, KEAP1, JUN, DEFB103A, CD8A, IL36A, SELE, RUNX1, RAF1, FCGR2A, BAX, RBP4, DEFB4A, ADRB2, IL17C, HMGB1, S100A7A, RO60, NFATC1, PML, BTK, PLA2G4D, VCAM1, CD40LG, PGLYRP1, IL17B, MMP2, ICAM1, KRT16, GJB2, TCF19, IL33, HSPD1, LDHA, IL7R, MAPK1, IRF2BP2, IL18, AGTR1, HSPE1, LNPEP, SPP1, LRIG1, HLA-B, NOTCH1, PTAFR, GLP1R, KLK6, CDSN, IL23A, ABCB1, GC, PPARD, CCL28, CD1A, ALOX12, CARD14, MTOR, TLR5, IL4, NOS2, HLA-C, TNFRSF12A, MBTPS1, ADAM17, TLR7, ETFB, PSORS1C2, PSTPIP1, ERBB2, CCL2, CASR, SPTLC2, IL18RAP, IFNLR1, ITGB2, MLPH, ZNF816, HP, SFRP4, RPL19, SLC22A4, CSF2, IRF1, IL6ST, S100A7, TRPV1, RAD50, RXRA, KAT6B, CLMN, IFIH1, HAX1, PRF1, PLAU, CST6, TYMS, LGALS3, LTA, PRR9, ETFA, IL37, TNFSF12, GSK3B, IL2, IL13, SFTA3, TAP1, MC4R, HRH4, TTC7A, S100A8, TSC22D3, TMC6, PTPN6, SOCS1, LCE3A, TSLP, CMKLR1, BIRC5, RETN, C3, TRAF6, LEP, UNC13D, ALCAM, ADORA2A, GPR25, FST, PKD1, PTEN, JAK3, GRN, SLC2A1, ODC1, IRF7, STAT2, CTSS, CYBB, PHB2, IL11, CHI3L1, GATA3, HRNR, CLDN7, IL3, GPR15LG, KRT1, HTR2A, IL27, CYP27A1, NCF1, LCE1C, TNFSF15, THEM6, BPIFC, MPO, APOE, F2RL1, TYR, SEMA3A, CDK6, DSP, STXBP2, AQP3, C4B, ATG5, CALM1, IL1RAP, IL22, CCL22, FGFR2, ALOX5, IL31, FBXL19, CXCL9, HSPB1, IL36R, FLG2, NFATC2, MITF, RARRES1, TEK, IL1RN, TRAF3IP2, C9orf72, PLAAT4, IL15, CYP27B1, IL17RE, MICA, CAT, CCL27, PDCD1, ESR1, FABP5, IL23R, MMP9, SIRT1, STING1, SLCO1B1, MMP1, CXCR3, NCR2, PTGS1, RARG, BCL10, IL12RB1, IL24, LY96, IRF3, NFE2L2, GTF3C1, IL1A, RAG1, HLA-A, CCL20, TJP1, TLR9, GNMT, REL, IGFL1, HSPA8, BCL2, RORC, CASP1, MAP3K1, HNF4A, FCGR3A, TNF, E2F1, ALOX15, AIM2, IFNL1, ABCC1, IL17RD, REV3L, HIF1A, IL1R1, INO80, IL6R, IL17RC, NOD2, TLR3, STAT1, SOD2, CCR6, C5, IL36B, LPA, ZNF384, ADA, RIGI, IL38, S100A9, RARRES2, TREM1, IL15RA, SERPINA3, IL12A, MGA, BGLAP, COMP, HAVCR2, AGER, IL10, IL18R1, NFKB2, KCNE2, PGLYRP2, APOH, ABCC2, KRT18, CDKN1A, MX1, TLR4, MAPK3, HMOX2, TLR8, RELA, KIR2DS4, SLC19A1, GSTT1, IL36RN, KLF4, FOSL1, TMC8, ERCC2, TNFRSF1A, JUND, CTSB, PNPLA3, CD1D, ADIPOQ, IL6, NLRP1, IFNL2, PGLYRP4, CD4, CXCL1, SGSH, NGFR, GZMB, IL17RB, CYP1A2, LAG3, LEPR, GSTP1, FCGR3B, LTA4H, PTPN2, CYP3A4, FN1, ELANE, TNFSF11, THBD, FCGR1A, ADAM33, GSTM1, TLR2, CD6, KRT17, CARD11, CALCA, IL22RA2, KPRP, PTGS2, STAT3, SHBG, FOXM1, CTNNA2, PSORS1C1, IL17F, CDKAL1, TRIM21, MBL2, TGM2, SERPINB3, MAPK14, TNFRSF11B, GRHL2, MVK, DNMT3B, CTNNB1, IL33R, VDR, CTAGE1, LPL, SLCO1C1, ANXA1, APOA1, SDR16C5, NFKBIA, ANKLE1, PDE4A, IGFBP3, EGFR, VEGFA, MRAP, NFKBIZ, LORICRIN, CARMIL2, NFKB1, C4A, PCSK9, CXCR4, SERPINE1, LCE3B, CCR2, AOC3, RBM27, IL20RB, IL26, CYP2J2, AHR, SOCS3, TYK2, CXCL16, IVL, LTB4R2, B2M, HLA-DPB1, KRT14, CYP1A1, CTSK, HCAR2, PPARA, FGF2, CD274, BSG, IL17RA, ANGPTL8, PGD, SH3BP2, CYTH1, AIRE, PPP3R1, GTF3C2, CCHCR1, FOXO1, TCF7L2, ROCK2, TRPV3, ALB, IFNG, IL21, TIRAP, NLRP3, FLT1, STIM1

Column: DataSheet1.xlsx-3_TTD-Gene_symbol
Genes (62): RARG, CDK6, CCL11, IL37, TXNRD1, ANPEP, TLR7, CYP24A1, IL12A, TACR2, S1PR1, IL22, CYP2A6, JAK3, LAG3, IRAK4, AHR, TYK2, IL17F, STAT3, RIPK1, DPP4, HCAR3, IL20, HTR1A, PPP3CA, CD4, CXCR2, PNP, HCAR2, IL25, ITK, IL12B, IL36R, RORC, NTRK1, IL1A, TACR1, TLR9, LPAR1, CSF2, ADORA3, BCL2, TNF, CDK4, IFNG, CYP26A1, KCNA3, ITGAL, ERBB3, SELE, VDR, AOC3, PDE4B, ALOX5, ROCK2, LGALS3, PTAFR, PDE4A, PDE4D, PDCD1, JAK1

Column: DataSheet1.xlsx-4_Psoriasis_merged-Gene_symbol
Genes (616): RETN, THEM6, ANXA1, CCL27, APOE, FLT1, RIPK1, CAST, NCF1, MUC1, IL31, IL13, IL15RA, KCNE2, NCR2, CALM1, CARD14, POU5F1, S1PR1, CCL11, REV3L, KRT16, GTF3C4, XPO5, CASP1, RO60, TLR4, IL12RB1, RELA, LGALS1, HLA-DRB1, YAP1, STIM1, MLPH, SLC22A4, IFNL1, S100A7A, CHI3L1, RAG1, RNF39, ERBB3, MUC16, RORC, IL17C, WRN, ADIPOQ, MKI67, MVK, HRH4, BGLAP, PSTPIP1, IL26, TLR2, NGFR, MAPK14, LPA, TSBP1, HIF1A, KIR2DS4, TSLP, ODC1, CARD11, TNFSF12, SERPINB4, IFIH1, TYMS, TMC8, CCL20, TNFRSF1A, IL7R, SPP1, COMP, IL18R1, PTPN22, CD86, ITK, TNFAIP3, NFE2L2, ADAM33, KRT17, MMP1, FGF2, AQP3, AHR, KCNH7, CMKLR1, PRL, RARRES2, TRPV1, MAPK1, FCGR2A, HCAR3, DEFB4A, FBXL19, NFKB1, DSP, LEPR, ALOX12, VNN1, CTAGE1, MALT1, DEFB103A, FOXM1, FLI1, CX3CR1, HP, CD14, PDE4A, CTLA4, IL22, PDE4D, ADORA3, TRIM21, ABCG2, TNFRSF12A, FZD6, HTR1A, PSORS1C1, RIGI, LORICRIN, TNF, CXCR2, CYTH1, LCN2, RBM27, IL17A, C3, IL21, HSPB1, MBL2, NOS3, CLDN3, KLK6, HLA-G, CYP24A1, CXCL8, GZMB, TYK2, FOXP3, IL12A, TEK, IDO1, PRR9, CRP, NFATC1, JAK3, IL38, CYP2A6, HRNR, RNF114, ALB, CXCL9, ALOX5AP, MPO, E2F1, HLA-C, AIRE, CD1D, SERPINB3, GPR25, IL20RB, RAG2, FTO, ANXA6, TLR7, IL17RA, IL12B, KDR, HSPA8, IL23R, TGFB1, ACE, VDR, IGFL1, KEAP1, IL1RN, IL1A, ALOX15, DNMT3B, IL17F, NOTCH1, IL1R1, JUNB, PHB2, KAT6B, TAP1, SMAD7, NOS2, LAG3, NPSR1, CSMD1, TNFSF15, HLA-A, AP1G2, ETFA, BACH2, LTB4R, TSC22D3, RXRA, RAF1, TLR9, APOH, PPARA, SLURP2, ABCC2, AGER, CCR6, JAK1, GSTM1, SERPINA3, ITGB2, MICA, ZMIZ1, CSF2, IL1RAP, FCGR3A, NTRK1, NAT2, HLA-DQA1, NCF2, F2RL1, PTGS1, FOSL1, RARA, BCL10, CDK6, IRAK4, MAP3K1, MC4R, THBD, REL, MCOLN1, FLG, PNPLA3, TNFRSF11B, STAT4, STXBP2, CTSK, NLRP3, CST6, LTA4H, LCE1C, BTK, MIF, SFTA3, TMC6, CXCR4, LNPEP, SERPINE1, PTEN, TNFRSF25, LCE3B, IL24, CYP1B1, PTGS2, CLMN, SLC9A8, S100A9, IL27, LGALS3, MBTPS1, ANPEP, CDK4, KRT18, ALOX5, PRF1, LPIN2, CYP1A1, LPAR1, PSMB9, CARMIL2, HMOX2, CXCL10, MEFV, SELE, IFNL2, TNFRSF1B, INO80, RBP4, IL33, KCNA3, TP53, FLG2, HAX1, STING1, C2, IRF5, IL17RC, TREM1, STAT1, GLP1R, HTR2A, AIM2, IL3, CCR2, MAPK3, MGA, GTF3C1, PML, GRN, CTSB, ROCK2, MMP2, ERBB2, PSORS1C2, SLC2A1, BANK1, SOCS3, CAT, FCGR3B, PTH, IL17B, HLA-DPB1, ATG16L1, LCE3C, PIK3CD, IGF1R, LCE3A, PKD1, CD84, STAT3, IL18, FASLG, ATG5, HMOX1, ABCC1, PGLYRP4, GNMT, TMPRSS15, TCF19, CDSN, CCND1, BCL2, DLD, TLR8, CASP14, GPR15LG, TACR1, IL17RB, IRF2, IL6ST, ANKLE1, SEMA3A, RUNX3, LTA, LRIG1, MMP9, HCAR2, CCL4L2, C9orf72, ZC3H12C, VCAM1, ERCC2, TNIP1, WNT5A, GBP6, TLR5, CD4, PCSK9, IL10, TGM1, SIRT1, UNC13D, CDKAL1, KIR2DS1, HMGB1, TAGAP, SPRR4, APOA1, MITF, RXRB, SLCO1C1, ITLN1, S100A12, GC, CYP26A1, SIRT6, PTPN2, FABP5, LY96, ERAP2, CFB, TIRAP, FGFR2, ABCB1, IL6R, CYP2C9, LPL, CYP27B1, MYC, PNP, NAT9, ATIC, ELANE, NFKBIA, NLRP1, MTOR, BDNF, PTPN6, IL4, RAC1, CD40, SOCS1, CXCL16, SLC22A5, ANXA2, ITGAL, PTAFR, RAD50, PPP3R1, IL22RA1, TGFA, IL22RA2, TCF7L2, FCGR1A, EMSY, CRB2, PI3, SPTLC2, GSK3B, IL15, NAMPT, CD1A, CAV1, SMAD3, PCNA, IL2RA, CLDN7, HNF4A, KPRP, TACR2, ERAP1, FOXO1, DSG1, ALCAM, SHBG, IL25, IFNG, PLAU, IL17RE, VEGFA, COMT, IL37, COG6, IL19, NOD2, AOC3, TP63, ZNF384, CTNNA2, TNFSF11, CHUK, PPP3CA, SOD2, B2M, PGD, IL36A, KRT1, LCE2B, CP, CYP2C19, CTSS, CD6, DPP4, MMP3, IL6, AP1S3, BSG, IL20, LEP, ACKR2, SFRP4, STAT2, PPARG, IL36RN, SLC12A8, ADAM17, PGLYRP2, REG3A, JUND, MTHFR, KLRC1, S100A8, PPARD, TXNRD1, CTNNB1, CCL28, AREG, IGFBP3, IVL, NFATC2, IL36R, ABCA4, CCHCR1, SLCO1B1, PLA2G4D, IRF1, ESR1, KLF4, HSPE1, CD274, SDR16C5, TAP2, ETFB, SPINK5, SPATA2, CARM1, CASR, ICAM3, CDK2, RARRES1, IL33R, IL1B, FST, CYP27A1, IL17RD, JUN, RUNX1, IL20RA, NGF, SLC2A2, RAB27A, ZNF816, ADAMTSL5, PGLYRP1, TGM2, IRF2BP2, IL11, EGFR, TRAF3IP2, TRIM13, TLR3, IRF3, CCL2, HLA-E, ICAM1, PDE4B, PDCD1, SH3BP2, KLRD1, CXCR3, TRAF6, SAA1, LDHA, CRY2, HSPD1, IL36G, CADM2, CYP2J2, GSTP1, C4B, ADA, CD40LG, LRBA, S100A7, NFKBIZ, IL18RAP, AGTR1, C5, TYR, MRAP, HAVCR2, IL36B, RPL19, GJB2, KRT14, GTF3C2, BAX, PLAAT4, TRPV3, BIRC5, SGSH, IFNA2, C4A, CDKN1A, ADORA2A, HLA-DQB1, HLA-B, CREB1, GSTT1, BPIFC, PTTG1, CYP1A2, CXCL1, IFNLR1, KIR2DS2, GRHL2, TJP1, GATA3, CD8A, SLC19A1, TTC7A, CYP2S1, ANGPTL8, IL2, CCL17, CYBB, CXCL2, LCE3D, NFKB2, JAK2, ADRB2, KRT5, MX1, SERPINB8, FN1, LTB4R2, CALCA, IRF7, REN, IL23A, CYP3A4, RARG, RNASE7, CLCN6, CCL22

Column: DataSheet1.xlsx-5_TCMSP-Gene_symbol
Genes (11): HSP90AA1, F10, MUC1, HSP90AB1, SCN5A, ADRB2, PTPN1, PTGS2, KCNH2, KDR, NCOA1

Column: DataSheet1.xlsx-6_PharmMapper-Gene_symbol
Genes (143): PTPN1, RHOA, MAPK10, AMD1, NCS1, CD209, GSTA3, SERPINA1, GSTP1, HRAS, ALB, CYP2C9, SPR, ARHGAP1, MAPKAPK2, ALDH2, CDC42, ERBB4, ANG, HINT1, FKBP3, RFK, MMP3, ARF4, AKR1B1, DPP4, IGF1, HK1, PAH, AMY1A, FKBP1B, HADH, ALDOA, RAP2A, HEXB, FNTA, DAPK1, RAN, TNK2, RAB5A, HSP90AA1, FABP6, B3GAT1, CA2, DCXR, AK1, PCK1, HSPA1A, RAB11A, GSTM1, GSK3B, NOS2, PYGL, CCNA2, CDK2, BACE1, SRM, REG1A, MAPK14, AKR1C3, TYMS, MAN1B1, PDE5A, HPRT1, GMPR, HSD17B1, PLAU, PDE4D, MMP13, SULT2B1, HMGCR, LTA4H, LCK, BST1, TPI1, IL2, PDPK1, PDE4B, REN, EGFR, NMNAT3, CLEC4M, FABP4, F2, MMP12, F11, AMY1C, RNASE2, MTHFD1, RAC1, MMP8, HSD11B1, CCL5, VDR, AMY1B, PNP, GALK1, ABO, PPARG, DHODH, CDK6, RAB9A, GNPDA1, PLA2G2A, STAT1, LGALS3, ME2, ACP3, PAPSS1, SRC, UCK2, HSPA1B, TPH1, GSTM2, GP1BA, GSTA1, WARS1, CDA, ACADM, UAP1, PIM1, CTSK, PKLR, CLK1, OAT, OTC, FKBP1A, MMP9, SHBG, FHIT, EPHB4, IMPA1, DHFR, CHEK1, GMPR2, CHIT1, RNASE3, DTYMK, LGALS2, AMY2A, TGM3, GALE, F10

Column: DataSheet1.xlsx-7_SwissTargetPrediction-Gene_symbol
Genes (98): MMP12, CYP19A1, TRPV1, MAP2K1, TOP2B, EIF4A1, ACHE, HIF1A, CA13, CNR2, CA12, ABHD16A, EDNRA, DOT1L, LGALS8, TRPA1, TDP1, PTGS1, LYPLA1, CNR1, ADORA1, PPARD, JUN, NR3C1, CA1, PTPN2, CA7, SYNJ2, CYP3A4, SLC6A4, SNCA, MCL1, SLC6A3, PPARA, PDE4C, SLC6A2, TYR, PRKCA, IL2, PRKCD, TERT, PRKCH, MAOB, SOAT1, EPHX2, PDE4A, PKM, DRD1, AKR1B1, CTNNB1, PRKCE, SOAT2, S1PR1, KDM1A, PTPN1, DRD2, HPSE, PPARG, FABP3, TOP2A, CD22, PTGS2, SRD5A1, ESR1, SLC5A2, PRKCG, FABP7, ACACB, SLCO2B1, IDO1, DYRK1A, REN, ACACA, FDFT1, LTA4H, BACE1, SLC5A1, EDNRB, CA2, CA9, FABP5, DRD4, MMP2, ESR2, LYPLA2, PTGES, PDE4D, APP, CYP2C9, HDAC1, OPRM1, PRKCB, PDE4B, CYP2C19, ALOX5, F3, FFAR1, PRKCQ

Column: DataSheet1.xlsx-8_STITCH_excluded-Gene_symbol
Genes (6): CCND1, NOS2, POR, NOS1, MTRR, NOS3

Column: DataSheet1.xlsx-9_ARC_merged-Gene_symbol
Genes (164): SRD5A1, SULT2B1, CCNA2, FABP4, ACP3, HRAS, KCNH2, BST1, TNK2, ALB, RAB5A, BACE1, MTHFD1, SLC5A1, PLAU, FHIT, HPRT1, CDC42, AKR1B1, PAPSS1, NOS2, PCK1, AK1, FABP6, CDK6, REG1A, GALK1, MMP13, RNASE3, SRC, GNPDA1, HDAC1, HINT1, AKR1C3, TYMS, DCXR, UCK2, HEXB, ACADM, MMP3, GSTA1, MMP12, PTPN1, DHFR, RHOA, CTSK, HADH, F10, RAB11A, PKLR, LCK, PYGL, ESR1, ALDOA, GSTP1, LGALS3, CLK1, PLA2G2A, SLC5A2, EPHB4, STAT1, HSP90AB1, PDE5A, SCN5A, PDE4D, GSTM1, GMPR2, SLC6A2, B3GAT1, MAPK10, HSD11B1, FKBP1B, HMGCR, OTC, PRKCD, DHODH, MAN1B1, GP1BA, TGM3, IMPA1, F11, AMY1A, FKBP3, OAT, SHBG, HSPA1B, ARF4, VDR, TPH1, RAN, MMP9, CA2, HSP90AA1, PNP, SRM, GSTM2, MAPK14, GMPR, DTYMK, CYP2C9, UAP1, SERPINA1, RNASE2, AMD1, ANG, GALE, CCL5, AMY2A, CHEK1, LGALS2, F2, CHIT1, FKBP1A, LTA4H, ADORA1, PDE4B, RFK, ERBB4, HSD17B1, NCS1, CDK2, RAC1, ARHGAP1, FNTA, EGFR, MAPKAPK2, PDPK1, HSPA1A, TPI1, DRD1, ME2, DOT1L, MUC1, DAPK1, PIM1, GSTA3, WARS1, NCOA1, CDA, NMNAT3, CD209, REN, PTGS2, SLC6A3, HK1, PPARG, ABO, SPR, IL2, DPP4, AMY1C, KDR, ADRB2, DRD2, RAB9A, IGF1, RAP2A, ALDH2, CLEC4M, ACHE, AMY1B, GSK3B, PAH, MMP8

Column: DataSheet1.xlsx-10_Intersecting_genes-Gene_symbol
Genes (33): REN, GSTM1, LGALS3, PDE4B, NOS2, MMP3, KDR, IL2, ADRB2, PPARG, GSTP1, CYP2C9, MMP9, VDR, STAT1, MAPK14, EGFR, PNP, ALB, SHBG, CDK2, TYMS, PDE4D, RAC1, DPP4, GSK3B, PLAU, MUC1, ESR1, CDK6, PTGS2, LTA4H, CTSK
